Paper: PMC10683108
Gene lists read by software from the paper's tables and supplementary files (Rummagene). Names were converted to human gene symbols, whatever the organism studied; row order is not kept.

Column: 12935_2023_3160_MOESM4_ESM.xls-uniCox-Supplementary_Table_4_Univariate_Cox_analysis_of_m6A-related_glycolytic_genes
Caption: genes, as identified by univariate Cox analysis. Among these, IGF2BP3, IGF2BP2, SLC16A1, DSC2, TGFBI, P**4**  Additional file 4: Table S4. Univariate Cox analysis of m6A-related glycolytic genes
Genes (323): LDHA, HAX1, ANKRD46, METTL14, TXLNA, ZKSCAN4, JOSD1, TYRO3, CLPB, GLS2, KATNBL1, PIN1, ANXA1, TNRC18, BTBD8, NDC1, SUCLG2, B4GALT2, NUP50, SHMT1, IRF2BP1, ATP10D, DEPDC1, ZNF91, IP6K2, POGLUT1, NSDHL, IDH3A, PPP2R1B, TGFBRAP1, UGP2, PAK1IP1, MPI, NUP62, NUP153, RPE, MTRF1, EFS, PRKACA, DLAT, GMPPB, DLD, PPP2R5D, ZNF185, GYS1, HK2, CCDC71, TMEM115, UPK1A, SPC25, NANP, RALGDS, SNX17, PKM, ZSWIM1, YTHDF1, SIAH2, RBM15, SRR, ATF6, MNAT1, EXT2, CDC45, DHX57, YTHDF2, SRD5A3, DSC2, PTPRG, ADAM19, DCAF13, KMT2D, BPNT1, LRRC37A2, PFKFB2, ABCA5, WTAP, HPRT1, CNNM4, RARS1, NUP155, SLC25A13, PDK2, NASP, IRAK4, YIPF3, AKR1A1, DNAJC28, PSPH, PPIA, ERO1A, RBMX, ZC3H13, TGFBI, PSMC4, CBLL1, PLA2G2F, MSANTD2, PHLDB1, STMN1, SDHA, LRFN3, SLC35A3, CPLANE2, DNAL4, PDHB, PPP1R13B, ALDOA, GALK2, MDH1, YTHDC1, NUP93, TDRD7, AURKA, FMR1, GNPDA2, GLCE, YTHDF3, RAE1, ANAPC10, NOTCH2NLA, SEC13, SDHD, GOT2, CHEK2, PLOD1, NUP98, CENPA, PFKL, ALG1, GAPDH, ZNF84, CASP6, HOMER1, PRPF38B, ACTG1, PAXIP1, VIRMA, PRKAA1, HNRNPA2B1, PDHA1, FGD1, CD70, ADPGK, VPS52, ME2, AGL, SEH1L, TP53, PGAM1, FH, MXI1, UQCRC1, LCOR, LIMD1, NUP88, RAI1, MAP3K20, PEX19, HK1, ZNF286A, NUP133, PGM1, RNASEL, NUP42, NT5E, SOD2, EXT1, EXO5, CMC1, CASP2, ARPP19, MDH2, SLC35F6, TPI1, FTO, RBM14, PYGB, FKBP4, HDLBP, AAAS, CS, PMM2, NDUFV3, NUP205, NUP214, ELAVL1, ZNF248, HS2ST1, METTL3, POM121C, NUP85, BTN3A1, ENO1, CABIN1, RAB14, POR, STEAP1B, ZSCAN12, POLR3K, PES1, NUP107, DLST, TAF1C, SUCLG1, POM121, HNRNPC, SOD1, ACLY, OVGP1, TRIM52, USP6NL, PPP2R1A, ANKZF1, ZNF292, ACO2, COG2, MSH5, NUP188, ALAS1, NUP160, AK3, NUP35, RAB11FIP1, IDH3B, CALU, SDHB, KIF2A, PRPS1, LONP2, PRKACB, CDK1, TTLL3, SMN1, SDHC, HSPA5, ACTB, HMMR, PPP2CB, ATP5F1A, WDR25, CYB5A, LRRC14, SAP30, GPD2, OGDH, ALKBH5, PGM2, COPB2, DCAF17, GPI, NACC1, IGF2BP3, ADH5, IGF2BP2, ACO1, FAM204A, PHKA2, P4HB, KIF20A, NUP54, CDK10, PIGV, DHX35, SLC16A1, STARD3, PAM, MAPK8, NUP43, VPS39, CLN6, AUNIP, NUP58, CAPN5, GOT1, USF2, ZNF821, ECD, YTHDC2, SHMT2, PGK1, PPP2CA, RBM15B, P4HA2, NOL8, ZNF652, PGM2L1, SETD4, NUMB, IL13RA1, AIRIM, FAM222B, LAMA3, ALDH9A1, MED23, PLCB3, ASPM, PLAA, WASL, SOS2, SLC37A4, SOX9, PFKM, AURKB, KCTD3, TPR, RB1, ZNF639, DNAJC16, RANBP2, GFPT1, GNPDA1, HIF1A, CLCN2, MED24, FBP1, ALDH3A2, SUCLA2, ACIN1, HK3, CD44, ARHGEF9, NUP37, ACSS2

Column: 12935_2023_3160_MOESM5_ESM.xlsx-Sheet1-Supplementary_Table_5_m6A-related_glycolytic_genes
Caption: BLCA and HC samples and DEG2 between cluster 1and 2 (Fig. 2E, Additional file **5**)  Additional file 5: Table S5. m6A-related glycolytic genes
Genes (19): PAM, ASPM, KIF20A, AURKB, TPI1, PSPH, DEPDC1, MAP3K20, PLOD1, HPRT1, CENPA, SPC25, IP6K2, AURKA, PYGB, CDK1, HMMR, ENO1, CDC45

Column: 12935_2023_3160_MOESM5_ESM.xlsx-Sheet1-Unnamed_1
Caption: BLCA and HC samples and DEG2 between cluster 1and 2 (Fig. 2E, Additional file **5**)  Additional file 5: Table S5. m6A-related glycolytic genes
Genes (15): NUP205, PKM, PGK1, HSPA5, MSANTD2, SLC35F6, NUP155, IGF2BP3, LIMD1, PLA2G2F, DNAL4, SOD2, DSC2, GAPDH, PGM2L1

Column: 12935_2023_3160_MOESM1_ESM.xlsx-糖酵解基因-Supplementary_Table_1_Glycolysis-related_genes_and_m6a-related_genes
Caption: BLCA were downloaded from TCGA (https://portal.gdc.cancer.gov) and GEO databases (https://www.ncbi.nlm.nih.gov/geo/). The TCGA dataset, containing 4**1**  Additional file 1: Table S1. Glycolysis-related genes and m6a-related genes
Genes (100): ALDH9A1, B4GALT4, ABCB6, CHPF2, MPI, SOD2, OGDH, CS, GRK4, PFKM, GSTP1, AGRN, MDH1, PLCB3, HK1, P4HB, ACO2, PFKL, AKR1A1, CHPF, SLC16A7, KHK, IDH2, CHST1, EPHX1, AGL, SDHA, SLC5A8, TIGAR, FBP2, ANGPTL4, ANKZF1, SLC16A8, B3GAT3, SLC5A12, B3GAT1, SLC16A3, ANG, CD44, B4GALT1, ADORA2B, FH, PFKP, ALDOA, KRT1, B3GALT6, ACTG1, PKM, GFAP, KRT7, SLC16A1, TPI1, ANXA1, ATP5F1D, EMB, PDIA5, CALU, LCT, ALG1, CENPA, CHST12, AURKA, AK3, PEBP1, GPI, HPRT1, ALDOB, RAB14, FGF4, GAPDH, PGM1, ANXA8, ARPP19, FBP1, B3GNT3, KRT19, BPNT1, SERPINA1, MYCN, PYGL, PGAM1, CACNA1H, ALDOC, ALDH7A1, TREH, CAPN5, KRT8, AK4, B4GALT2, SUCLA2, IFNG, PGK1, ACTB, PYGM, HSPA5, CDK1, CASP6, B4GALT7, ARTN, BIK

Column: 12935_2023_3160_MOESM1_ESM.xlsx-糖酵解基因-Unnamed_1
Genes (100): EFNA3, COPB2, GPC4, MXI1, LDHC, HS6ST2, ME2, ERO1A, HK2, MIOX, CXCR4, GUSB, DEPDC1, DCN, MED24, CHST4, DLD, GNPDA1, GALK1, GLCE, GALE, COG2, GYS1, ISG20, IGFBP3, GYS2, DDIT4, CTH, HAX1, GNE, PAXIP1, PFKFB1, MIF, NOL3, FUT8, GOT2, PDK3, IDUA, FKBP4, HDLBP, ECD, NASP, EXT1, NDST3, COL5A1, FAM162A, CLDN3, GCLC, KDELR3, IER3, MDH2, NANP, PC, GMPPB, NT5E, DSC2, G6PD, EGFR, HOMER1, GLRX, EGLN3, ENO2, CHST2, NDUFV3, GPR87, P4HA2, GPC1, KIF2A, CITED2, GALK2, LHX9, PGAM2, ELF3, P4HA1, IDH1, LHPP, EXT2, CHST6, CLDN9, KIF20A, ME1, IRS2, GOT1, IL13RA1, GMPPA, GAPDHS, MERTK, HMMR, MET, PAM, LDHA, GFPT1, GPC3, NSDHL, GAL3ST1, CYB5A, DPYSL4, HS2ST1, ENO1, CLN6

Column: 12935_2023_3160_MOESM1_ESM.xlsx-糖酵解基因-Unnamed_2
Genes (99): GAMT, SAP30, PGLS, PMM2, AGXT, TFF3, GLYCTK, ADH1B, SLC25A10, AMT, MAOA, MAOB, QSOX1, BHMT, ADH1A, SLC25A13, SHMT1, SDHD, PPFIA4, ALAS2, CBS, GNMT, PPIA, RRAGD, POLR3K, TGFA, PDHB, IDH3A, SOX9, SPAG4, RPE, DLAT, AOC2, SDC3, RBCK1, DMGDH, PSAT1, PKP2, UGP2, PDHA1, ALAS1, SDHB, SOD1, SRR, RARS1, PHKA2, SARDH, VLDLR, XYLT2, TGFBI, PHGDH, ACLY, SLC35A3, SDC2, ZNF292, PGM2, STC2, PSPH, PCK1, SDC1, PYGB, PIPOX, PCK2, PDHA2, STC1, DAO, AGXT2, SRD5A3, SUCLG2, SHMT2, GLDC, VEGFA, TPST1, SDHC, AOC3, PLOD1, SDS, ADH1C, IDH3B, OGDHL, STMN1, ACO1, PPP2CB, TXN, SLC37A4, PLOD2, TALDO1, PRPS1, DLST, TKTL1, SUCLG1, IDH3G, CHDH, VCAN, GATM, GFUS, GCAT, PSMC4, TPBG

Column: 12935_2023_3160_MOESM1_ESM.xlsx-糖酵解基因-Unnamed_3
Genes (100): SEH1L, SLC2A2, NUP153, RAE1, MPC2, PFKFB2, NDC1, NUP205, BPGM, ALDH2, NUP155, ADM2, ETNPPL, PRKACA, ALDH1B1, NUP88, NUP58, NUP107, RB1, NUP62, NUP42, PGP, NDUFA1, GPD1, PPARG, ALDH3A2, PGK2, SLC25A6, PPP2R5D, G6PC1, SLC2A4, NUP43, PFKFB3, ADH7, ANKRD46, NUP50, UQCRC1, ALDH3B1, GCK, NUP37, SLC2A3, HIF1A, NUP98, ADH5, GNPDA2, G6PC2, PPP2CA, AAAS, NUP214, ALDH3B2, ALDH3A1, LDHAL6A, LDHB, TP53, NUP54, POM121, MPC1, ACSS1, PRKACB, NUP85, NUP35, SLC2A1, ALDH1A3, RANBP2, ANKRD2, GCKR, TPR, LDHAL6B, PKLR, GPD2, ASIC4, ALK, SEC13, PFKFB4, PGM2L1, PPP2R1A, ENO3, SLC2A5, NUP93, NUP188, GALM, PRKACG, PGAM4, ADPGK, PPP2R1B, ACIN1, PRKAA1, NUP210, ADH6, ABCA5, POM121C, ADH4, NUP160, SLC25A4, ACSS2, NUP133, ANAPC10, GPAT3, HK3, ATP5F1A

Column: 12935_2023_3160_MOESM1_ESM.xlsx-糖酵解基因-Unnamed_4
Genes (96): TSC22D3, CACNA1S, IRF2BP1, GPT, CMC1, MSH5, GRID2, NOL8, MAGEH1, GPR19, KRT24, DHX35, DCAF17, NPIPA1, KATNBL1, NXF2, AGAP2, ARHGEF9, LIN7B, NR4A1, PDE6A, STEAP1B, FUT3, MYL10, KLHL1, CDK10, NUMB, INSL5, MATN4, CA5A, JOSD1, LCOR, CNTLN, MFSD12, IL10RA, PPP1R17, MFGE8, CTAG2, SP140L, WDR91, GSDMD, MAGEB3, CPB2, MNAT1, KRT5, ADGRF5, LONP2, LAT, LAMA3, NFASC, COL21A1, CDK5R2, H3C4, TNRC18, AIRIM, CX3CL1, NR5A1, MARCHF2, FGR, LRRC14, NOTCH2NLA, MAP3K14, IFNA5, DHX57, MED23, CNNM4, FGF9, ASPM, CLIC5, GALR3, FAM222B, GMPR, CHEK2, SLC35F6, NACC1, CDH16, FAM204A, ATP10D, CDON, GPR137B, ARHGAP15, CPLANE2, LRRC37A2, ZCCHC24, POGLUT1, CST7, IP6K2, MSANTD2, NUDT11, IRAK4, KCTD3, OR11A1, AUNIP, ZNF821, MTRF1, MCTP1

Column: 12935_2023_3160_MOESM1_ESM.xlsx-糖酵解基因-Unnamed_5
Genes (98): S100A14, SHCBP1L, TG, CACNG5, AOC1, IPCEF1, SHOX2, TRIM52, DNAJC28, SETBP1, ZNF84, STARD3, UPK1A, ARHGDIG, KMT2D, TDRD7, SLC38A3, ZNF286A, SLC7A9, SLC6A6, ANKRD53, TRPM6, PLA2G4C, PPCDC, ZNF248, TCL1A, BFSP1, TCIRG1, RASL10A, PIN1, RALGDS, SLC16A10, PDK2, C22orf31, CA6, TBX6, BMX, ZNF32, PRRX2, TMEM115, MAP3K20, POR, CATSPERB, SERPINB3, PES1, CAPN11, RAB11FIP1, AURKB, DCAF13, RS1, ATF6, RASSF4, TNFSF18, TAF1C, TGFBRAP1, PLK3, ATP1B2, ANKRD1, ADAM19, SNCB, YIPF3, SPRR1A, ADARB2, STAG3, DEPP1, AIF1, ZNF652, PRPF38B, PEX19, SNX24, PPP1R13B, SETD4, BTN3A1, RBM14, SPC25, BCAS4, PHKG2, SYNE3, SIAH2, C1orf105, TXLNA, AK5, ACP5, EXO5, SKIL, PPP1R12B, VPS52, TCL1B, PKD1, C2CD2L, PKP1, SLC29A3, CABIN1, SIRPB1, PTPRG, SLC22A17, ZKSCAN4, RNPEPL1

Column: 12935_2023_3160_MOESM1_ESM.xlsx-糖酵解基因-Unnamed_6
Genes (95): MYCT1, DPP6, EFS, ELAVL4, BTBD8, GRIN2D, H2BC10, IFNA10, KLHL3, COLQ, DCXR, IFIT2, CD82, ITGA8, KRT13, LGALS7, PAK1IP1, GPA33, CCDC71, OXCT2, GPR45, GIPR, GABRB2, CTSG, CLEC7A, CCDC87, HTN1, IL36RN, NTN3, CRYGB, CUBN, FGF6, IL23A, MCF2L, EYA2, FGF22, CLPB, FGD1, FRMPD1, MOGAT2, KIR2DS1, CXCL8, GRIA1, LPAR3, INSL3, DNAJC16, CDC45, HOXC5, LRFN3, GDPD3, CNGB3, OR3A2, MAPK8IP2, GARNL3, GLS2, PIGV, COBL, CD1B, MX1, EPHB6, NRXN2, CORT, CETN1, MDK, GRM5, CYP2B6, IL2RA, DNAL4, NPC1L1, CST2, HTR6, AHSP, LAMC3, CASP2, KREMEN2, KLRB1, MAPK8, CLCN2, OVGP1, HHLA1, F2, CREB5, COPZ2, KIAA0513, KIF17, ALG1L2, IRGC, MCTP2, MYOZ3, IRX4, CRIP2, CYP3A43, CCT8L2, PHLDB1, LIMD1

Column: 12935_2023_3160_MOESM1_ESM.xlsx-糖酵解基因-Unnamed_7
Genes (53): SLC22A14, SNX17, TNS4, RPE65, ZNF91, TSKS, ZNF117, CD27, CD70, SLC28A1, PLA2G2F, WNT16, USP6NL, PRRG4, ZNF157, PLAA, VPS39, ZNF750, RIMS2, RNASEL, TTLL3, SOS2, TYRO3, RAI1, PRDM14, SERPINA4, ZSCAN12, RNF125, SMN1, USP29, PNMT, WDR25, CCN4, INO80B, ZSWIM1, SERPING1, BEST1, RPRM, CFAP70, ZNF639, SIX1, SLC66A3, PTGFR, ZNF185, TNNT2, TACR3, TEX13B, USF2, WNT2, PTPRT, SPIN2A, WASL, ELOA2

Column: 12935_2023_3160_MOESM1_ESM.xlsx-糖酵解基因-Unnamed_12
Genes (23): ZC3H13, YTHDC2, ALKBH5, YTHDF1, ELAVL1, VIRMA, HNRNPC, CBLL1, METTL3, FTO, METTL14, IGF2BP1, WTAP, IGF2BP3, YTHDF3, FMR1, YTHDC1, RBM15, IGF2BP2, RBMX, HNRNPA2B1, RBM15B, YTHDF2
